Paper: PMC6284054
Gene lists read by software from the paper's tables and supplementary files (Rummagene). Names were converted to human gene symbols, whatever the organism studied; row order is not kept.

Column: fgene-09-00594.nxml--Gene
Caption: of 80 children identified by WES, corresponding to an overall diagnostic yield of 8.8% (9.**2**)  Clinical and molecular findings in children with positive results of WESSHANK3AFF2IL1RAPL1POGZCHD8ADNPPTEN
Genes (7): CHD8 IL1RAPL1 ADNP AFF2 PTEN POGZ SHANK3
